Source: Rummagene, which extracts columns of genes from supplementary tables. Genes are given as human symbols even where the study used another organism, and not in the table's order.

Genes (82): NMRK1, H3C6, SLC66A3, ZNF396, TMEM225B, SPX, RPS24, SENP8, GSC, CDK8, CENPN, YPEL3, DGCR6, DYNLT2B, GMNN, SDSL, NDUFB4, CAV2, DDIT4, RNASE4, ZCCHC12, PRTFDC1, CAMK2N1, HMX3, ZCCHC18, TMEM53, RAD23B, H2BC18, HDX, TPM1, EFNA3, PPIH, GATA5, GLO1, SPRR2F, SCAMP2, BEND5, MTX1, NDUFC1, GRAMD2B, H1-6, RPL35, IFIT1, MRPS14, PSMB9, STPG1, PRPF38B, GEMIN7, APOM, SYCE2, SWI5, IGFBP6, DUSP2, RUSC1, MPZL3, LAMTOR3, HOXB9, KRTAP19-1, UCK1, LXN, UFSP1, RNF130, LSM3, RILP, LSM7, ZNF124, SNCB, LYRM9, RIPK2, BTG2, RPL37A, ADPRM, FAM221A, TP53I3, RAB7A, SDHAF3, RNF181, GNG5, TMEM163, SOD1, METTL1, RPS16
Column: CTM2-11-e610-s001.DOCX-3-genes
Caption: University for miR‐126 and PTTG3P expression measurement and clinical outcome evaluation (patients’ characteristics, Table **S1**)  Supporting Information  Click here for additional data file

Paper: PMC8516361
